Paper: PMC9898488
Gene lists read by software from the paper's tables and supplementary files (Rummagene). Names were converted to human gene symbols, whatever the organism studied; row order is not kept.

Column: 12672_2023_Article_626.nxml--Gene
Caption: and calculated using the 2−ΔΔCT method. The primer sequences used are listed in Table **1**  Primers used for the RT-PCR analyses of mRNA expressionGPRC5AYAP1CYR61CyclinD1CTGFc-MYCcAMPGAPDH
Genes (5): GPRC5A GAPDH YAP1 CCN1 CCN2
